Source: Rummagene, which extracts columns of genes from supplementary tables. Genes are given as human symbols even where the study used another organism, and not in the table's order.

Genes (111): SPACA7, CD58, ATP23, CEP250, DIPK1A, DDHD1, OTOL1, TCFL5, APOD, IFNAR1, PDSS2, CD34, PRDM13, EXOSC6, SCPEP1, SLC2A5, BCL6B, ACADM, REL, CD2, LRRC14B, CCDC122, SLC71A2, MRPL22, FGFR2, EMCN, RENBP, RNASE1, CD79A, ALDH9A1, BFSP1, MYOZ2, SLC7A14, HOXB1, NPHP1, COX10, SNX20, GLRX, EFCAB5, KRT15, IPO5, MED18, ADGRG3, KCNK17, CCL17, BEST2, TMPRSS4, IL18R1, IL3, LHFPL5, CSTA, PILRA, MAFK, CBR1, SLC66A2, SAMSN1, BOP1, CATSPERQ, SOX9, GPAT3, BTBD9, CHI3L1, RNF128, C5AR1, PAICS, HAVCR2, ZNF18, FAM184B, LYPD6B, PRF1, LHX4, ZNF26, SLC13A1, ANGPT2, KLK7, TMOD1, TMIGD1, THEM6, PALM3, EPN1, RC3H1, TP73, CPN2, ATP12A, FSHR, ADGRG6, NR3C2, ASZ1, PEX10, TCF7, EXO1, CLDN1, CD8B, S100A9, HEXD, EVX1, RIC3, UPRT, GLT8D2, DGAT1, CDC50B, MSANTD1, NOL8, HP, PPP1R14A, AQP5, NUP54, NKX2-5, PITHD1, LCP2, PHF14
Column: 41421_2022_483_MOESM2_ESM.xlsx-Table_S5-Unnamed_2
Caption: contig N50 of 73.3 Mb and 20.2 Mb, respectively (Supplementary Fig. S1 and Tables **S1,**)  Supplementary Tables

Genes (426): MCUB, PDCL, TBC1D7, TRIM36, SPOCK1, SNAI2, SRSF4, PRCC, LRATD1, XIRP2, CDK19, PPID, OVOL2, TARS1, PAPOLG, SV2C, COL11A1, MAP4K4, MIER3, ADGRG6, ZC3H7A, SIK2, ARFGEF1, PAICS, RALGAPA1, FEV, EXOSC7, UCP2, TTLL9, ATP12A, PCDH18, IPO5, WWC2, TTBK2, UPK3A, DCPH1, TIMELESS, POLE, HMGCLL1, MSANTD4, IFT81, SNX20, ACADM, ADSL, COG7, YOD1, GRHL2, MED18, GTF3C4, H2BC12, ST14, THAP1, FAM110A, LCP2, COL3A1, PIGC, FBXO25, CLCA1, RORB, SHROOM2, CACHD1, RIMS1, SPDYA, VPS45, SGIP1, ENG, CCR5, NEFL, CERKL, ASB4, SLC25A4, ERBIN, PHACTR3, EFHC1, TNFRSF21, RIPK1, GNAI1, DIABLO, KEL, TDRKH, MAP4K5, NOL6, ZBTB2, MAPK8IP1, TTF2, PRPSAP2, CCDC47, MCC, ALDH1A2, ODF2, UPF3B, FBXL5, LENG1, LHFPL5, FRMD6, TSEN34, NRXN1, HTR7, COL20A1, SNRPB, ACACA, SLC35G1, HEXB, AK7, UPK1A, NCOA2, KCNC1, OSBPL6, MARK1, SACS, BTBD7, TMEM63A, MERTK, ANO10, SPIN1, NRL, TAFA1, WWP2, DNAJC13, BTBD9, SCNN1B, GNS, CSTA, RANBP2, RAD54B, EIF4A2, KIF5C, EDEM1, NLN, MED12L, RUBCN, R3HDM2, ZFYVE28, AP4B1, EPYC, NIN, MBOAT1, RNF20, PTPRK, LPL, TRPV3, CRTC3, ATP23, SACK1B, PAQR7, GLE1, R3HDM1, DDX23, KATNB1, PARG, TRERF1, KLK7, P3H2, KCTD1, COL2A1, ZHX3, HSD17B7, ERMP1, SCN8A, MEP1B, PLPPR5, RUNX3, DPP10, GNA12, QRSL1, RADX, ATG13, NDUFA9, SWAP70, COL14A1, MICOS13, HDHD2, EFEMP1, TMEM170A, ASB9, TM4SF18, MRPL53, RCN1, HELT, PIP4K2C, FRZB, SLC25A30, OTX1, ROBO1, CDK6, VCF1, PCDH8, APPL1, NIM1K, PARD3B, BNC2, SMARCD2, DSP, MINDY3, DCHS1, NMU, NUGGC, PACRGL, PIWIL2, FHL5, SHB, RRM2, ABL1, CDK20, PSMA8, HAPLN4, LRFN5, KLHDC2, PARK7, CFB, ACSF2, TSSK6, PLEKHH2, ABHD3, REV3L, VPS37A, CHRNA1, KIF26B, CKMT2, HP, EIF3B, PDS5B, CNNM1, UBXN4, ARK2C, LMO7, ADAMTS15, FBXL3, RNF128, LNX1, MPHOSPH8, TMEM243, TXNDC9, NEDD4, LMOD3, FEZF2, LOXL2, ZNF174, MIOS, TEK, STAT4, P2RY6, FAM184B, MYH2, MCCC1, ITGA4, ATP9B, STK25, ETV2, TBC1D1, HHIP, FAM171A1, CWC22, PDCD6IP, ABRAXAS2, FNDC7, PDIA6, PIK3R6, COG4, SPATS1, PSIP1, KCNF1, YKT6, PRIM2, CHRNA4, RAB31, PSME3, HCN1, ANKRD33, CRBN, UBR5, C1QTNF5, LTF, DRC7, SIDT1, CTSK, GRIN3A, LMTK2, HAUS5, STRADA, ZCCHC8, S100A12, SEC31A, FAM174B, MTSS1, RMC1, HSPB3, CHI3L1, PLEKHF1, PTH1R, AQP5, EIF4ENIF1, SCN1A, HAVCR2, CLIC4, YTHDC2, ANKRD1, MEIS1, IL7R, DCTN6, MLLT10, GID8, UNC45A, PDCD5, MAP3K2, GRM2, DNAH6, CEP250, SEC24C, RALB, SRPRA, ZFHX4, ZC3H13, SLC5A7, EXOC1L, MRC1, NWD2, ENPP4, KIFBP, TADA2B, DRAM1, ECM2, BPNT2, SEC24D, WWP1, AAK1, RNF17, REPS1, DDHD1, PPP1R14A, UPRT, DDX59, UBA1, TENT5D, UBE2J1, TSC22D1, BRINP2, GRID2, PPIP5K2, KRT17, CDC5L, CCDC125, DSG1, MYZAP, IRX2, ESR2, ANKRD13A, LPAR2, ITGBL1, PER1, ALB, CNOT3, HSP90AB1, ABCB10, RND1, DROSHA, EVX1, NAXD, LGI2, UTP6, GJB6, RUSC2, ERC1, ABCA5, HOXB1, SEC13, LONP2, EXOSC6, SLC7A14, DNAAF10, TMEM128, ZNF106, OLIG3, PEX5, YLPM1, KLHDC8A, NKIRAS1, NCAPH, KCNN1, JUP, CWF19L1, ZC3H11A, AQR, PHLPP2, GFPT1, TRIT1, INTS4, ABL2, CALCRL, BMPR2, MBNL3, KAT6A, NDUFS2, SCAP, MCM7, TM9SF4, CPB2, HDAC9, OCLN, SMG1, TBX21, ROR1, DUSP16, VSIG8, PGM1, REM2, SART3, PPP1R8, CPD, ADTRP, KDM5A, CAPN5, ZBTB10, OPRK1, LIPG, SH3RF1, INSIG1, PPIL4, DLG2, DOCK7, PUM2, CLVS2, PFDN4, PLG, UNC80, CKMT1A
Column: 41421_2022_483_MOESM2_ESM.xlsx-Table_S6-Unnamed_2
Caption: contig N50 of 73.3 Mb and 20.2 Mb, respectively (Supplementary Fig. S1 and Tables **S1,**)  Supplementary Tables

Genes (75): LDB3, ETAA1, PKHD1, FOXP1, TBC1D5, ARRDC3, MPDZ, RERE, SLC25A21, SH3RF1, ZNF462, MMS22L, SIRT1, SESTD1, FOXD3, CHST9, NDUFS8, MTX2, BNC2, PNPT1, PHYHIPL, CDH20, NR2F2, SKAP2, HOXA11, DPF3, CACNA2D3, FANCL, MYO18A, MICAL3, THOP1, HRH4, RAPGEF1, VEGFC, SKOR2, DTNA, DCC, GRIK2, FGF20, TMTC2, JAG1, VEGFA, HS3ST5, MGMT, PRDM16, CRH, ELL, SP4, PMEPA1, SLC26A7, MCU, NCKAP1, PLXNA2, PITX2, SATB2, ADGRL2, COL11A1, ETV1, CIRSR, FIGN, LRBA, TOX, CFAP299, UNC5A, KIZ, CDCA7, SNX19, FGF14, CCSER1, SLIT3, GALR1, SYNM, ZNF717, DUSP26, QKI
Column: 41421_2022_483_MOESM2_ESM.xlsx-Table_S7-Unnamed_2
Caption: contig N50 of 73.3 Mb and 20.2 Mb, respectively (Supplementary Fig. S1 and Tables **S1,**)  Supplementary Tables

Genes (60): WWTR1, ABCA12, NRP2, FRS2, IQCJ-SCHIP1, HAPLN1, LMO7, CEP112, GRHL1, C8B, AHCYL2, UGCG, USH2A, LRIG3, CNEP1R1, ARID3B, COL5A2, SLC4A4, CNOT6, SPIC, ARRDC4, FAM47C, TBC1D5, NFKBIA, ARID5B, TRPS1, ANXA1, UBE2D1, SLC25A21, SOX9, TUT4, AQP4, EGF, FAM219A, KCNJ2, FMN1, BCAS3, DMRT2, OAZ2, UST, PDCD6IP, CELF4, WNT5A, PTCH1, SMOC1, KRTAP13-3, CHORDC1, GRIN2B, ZEB1, CWC22, AMMECR1L, LEF1, FGF10, SLC14A2, PITX2, SSBP3, CT83, TGFBR3, GPR82, PDHA2
Column: 41421_2022_483_MOESM2_ESM.xlsx-Table_S8-Unnamed_2
Caption: contig N50 of 73.3 Mb and 20.2 Mb, respectively (Supplementary Fig. S1 and Tables **S1,**)  Supplementary Tables

Genes (171): TLL2, BHLHE22, GRIA2, PGAP1, PCYT1B, HAND2, RASSF10, PAX9, FGFR2, SLC28A1, SKAP1, GAB1, BACH2, MAST1, ASCL1, RHOBTB1, IFT122, GABRR2, RALGAPA2, ANKRD52, CYTIP, SLC7A11, G2E3, AATF, ING2, DCLK1, PTGS1, S1PR1, CNBP, CTXN3, GRIK2, XPC, DMC1, SPINK5, CYP26A1, DOCK4, FERD3L, INAVA, FBXW4, PCDH8, OPALIN, DSG3, KCNJ2, RTN4R, CASZ1, SEC14L1, JAG1, CDH6, TUBG1, STX17, COPS2, FGFR1, ASIC4, SLC1A3, MRTFB, TACC2, ETV1, GOLGA7B, CACNA2D3, ANGPT1, G6PC1, GPAT3, MAPK4, ADD3, ARID5B, CAVIN2, FLOT2, FGF12, RGS18, SPR, SEPTIN9, PDK4, NSMAF, GRM7, SIL1, SMARCA2, RSPO3, CFAP20, FOXO3, FBN1, C15orf61, CYP51A1, SLC16A1, EPHB6, HMGCR, DENND4A, CCDC80, ETV6, MEOX2, MAP3K1, CRYBG1, SLC44A1, HMBOX1, CADM1, DTL, MAP4K3, ARAP2, IL12A, TRAF3IP3, HOOK2, SUMO2, LTBP1, FREM2, MECOM, ACAP2, CASK, ZNF280D, OR10J5, ZNF521, PRKAR2B, SMG6, ITGA1, CLEC2L, STMND1, SLC26A5, PRDM1, CCDC91, IDH3A, HERC1, GALNT17, NGF, PLA2G4A, CNOT9, NKAPD1, NR4A3, STRN, LCK, KRT25, ZNF366, TCF7, HTR1B, TRMT5, VSIR, GTF2IRD1, FNTB, ASTN2, TBC1D4, MYRF, SOX13, PTPRG, DUSP10, GJA10, TSNAX, CCS, RAD51B, ATXN2, TYRP1, HTRA4, ONECUT2, EFS, CORO1C, ZBED5, EYA1, RASSF5, RERE, PSAT1, SGMS2, GPC3, GLIS3, FOXG1, FSIP1, POU4F2, SOBP, MAP7, ATP11C, SOX5, BCL11A, TENM2, MGAT4A, SLIT3, IGF1
Column: 41421_2022_483_MOESM2_ESM.xlsx-Table_S9-Unnamed_2
Caption: contig N50 of 73.3 Mb and 20.2 Mb, respectively (Supplementary Fig. S1 and Tables **S1,**)  Supplementary Tables

Paper: PMC9768135
